Paper: PMC12680644
Gene lists read by software from the paper's tables and supplementary files (Rummagene). Names were converted to human gene symbols, whatever the organism studied; row order is not kept.

Column: 42003_2025_9168_MOESM2_ESM.pdf-5-Gene_symbol
Genes (6): ACTB ADAM29 GLRA3 GPM6A SPATA4 WDR17
